Paper: PMC3553112
Gene lists read by software from the paper's tables and supplementary files (Rummagene). Names were converted to human gene symbols, whatever the organism studied; row order is not kept.

Column: pone.0053767.s004.xlsx-Sheet1-Overlap_Results
Caption: **Table S1A**  Ontology profiling of genes upregulated in MAC-1/2A/2B versus control T-ALL (A) or CTCL (B) cell lines listed in the Materials and Methods. Shows ontology profiling using the Gene Set Enrichment (GSEA) engine hosted by the Broad Institute (http://www.broadinstitute.org/gsea/index.jsp).(XLSX)  Click here for additional data file
Genes (105): MMP20, GSPT2, LAMP3, HS6ST2, PYGL, CD80, CYP19A1, SATL1, SLC26A4, CHST15, SOCS2, ELAVL2, VHL, RORC, PALLD, GHR, HSPA1A, RRAD, DRAP1, RTKN, CYFIP1, CTNNA1, IL17F, BAIAP2L1, RASSF4, ISX, APP, TNFRSF21, LYN, DNER, FSTL5, AKAP12, HOXA9, SIPA1L2, ZNF83, SLAMF7, APBB2, ATP9A, SIX3, SERPINA1, MGST1, DYNC1H1, PPP2R2B, EHHADH, LPCAT3, ATF5, ABCA13, SIX1, TMPRSS3, POU2AF1, DGKI, EFNA5, PPARG, CXCL13, HLA-DRB4, SULF1, COL25A1, SLC25A27, RCAN2, DTNA, TMPRSS15, NKG7, IL4I1, PLAT, TUBB6, FERMT2, TENM4, MDM2, CCL17, SCARA5, TM6SF1, CYP7A1, SOCS3, ZBED2, TCF12, IL12RB2, HLA-DQA1, ROR2, F2R, GSDME, PTHLH, IL17A, SERPINH1, SLC37A1, HBE1, KBTBD11, IL22, NPAS3, GJB2, IL1R1, SETBP1, SAMD3, CCDC110, CCDC88A, HEBP1, HLA-DRB1, SFN, PKIG, PAK5, HLA-DQB1, PTGFRN, TRA, IL13RA1, GZMB, HLA-DRA

Column: pone.0053767.s004.xlsx-Sheet2-Overlap_Results
Genes (175): SESN3, ASAP1, ACSL5, GFI1, DCBLD2, RUNDC3B, FRMD4B, PARD3B, OLAH, PYHIN1, AICDA, PI15, ARHGDIB, TBCEL, EYA3, HS3ST1, SMURF2, CDKAL1, CPE, PTK2, OTOA, NAV2, CORO2A, ACACB, PROX1, FREM2, CD9, POU2F2, JPH2, CCDC50, DIP2C, PTPRB, TMEM64, PVRIG, BMP7, SYN2, DDX28, SLITRK6, TIE1, CRIP1, SLC16A10, PBX1, ZNF536, IFI44L, ADA2, NCF2, ZNF700, SRGAP3, LRFN5, TBC1D10A, RAI14, NYAP2, AMIGO2, ADGRL4, MCTP1, SUCNR1, TNIK, C5, CERS6, ANXA9, ZPLD1, TENT5A, ADGRA3, WNT5A, ST8SIA1, CD3D, FASLG, POU2AF1, FGFR3, GATA4, RHOBTB3, SLC43A3, DDX4, TCEAL8, TNS1, FRY, SELL, DDR2, CSAG2, F5, LY6E, CSTA, SOX9, FCRL3, SMARCA2, TMX4, GPI, ABLIM1, PPBP, PPFIBP2, SMARCA4, CDC42BPA, ABHD12, NEK6, DOCK8, CCL5, CDK14, ZNF506, NETO2, PEG10, KCNJ16, LAMB4, POPDC3, EPB41L3, ASB2, TNRC6B, TRIB1, MAP3K5, HTR2B, SYTL2, XK, CLEC2D, ALDH3A2, SKAP1, CXCL8, SPECC1, SLCO4A1, MICU3, CLIP4, NR4A3, ADAMDEC1, CRTAM, PLAGL1, DUSP2, ENTPD1, S100A4, GNAQ, COLEC10, SHTN1, TAS2R1, SLC14A2, RNASET2, ASCL1, CNTN4, CD3G, NAP1L2, TIAM1, CD44, ALPK2, VSIG1, GATA6, NLGN1, GEM, NRCAM, MBD5, SLC25A27, UTS2B, L3MBTL1, MX1, DLG2, TMEM154, MARK1, ITGB8, SLC4A5, EVC2, TBL1Y, PAH, IFITM1, FYN, EVC, MAOB, ITGAL, GATA3, SLFN5, RXFP1, OXR1, ELOVL4, ENPP3, GPR137C, PRDM13, GABRA6, ZNF558, AHI1, BTG4, KCNK1

Column: pone.0053767.s006.xlsx-Sheet1-Gene_Symbol
Caption: **Table S3A**  Top upregulated (A) and downregulated (B) genes in MAC-1/2A/2B cells. Shows 400 genes most conspicuously expressed when compared to control T-ALL and CTCL cell lines listed in the Materials and Methods.(XLSX)  Click here for additional data file
Genes (224): GPR15LG, QTRT2, ANGPTL7, KLHL10, SLC16A9, FBXO32, SERPINH1, ABCC3, TM6SF1, ABCA13, GYPA, CCL27, HAO2, FUT3, CASP8, CAMK2D, SLAMF7, GLUL, GFUS, LRP1, KLHDC4, LMO4, TNFRSF11A, ENPP3, RAB36, DISC1, PTGFRN, RYR3, CCDC110, ID4, CD80, ITGA2, SOWAHC, B4GALT6, MGST1, ARHGDIA, SMURF1, SFN, UTP14A, C1S, DYNC1H1, CCDC198, PIAS2, ZNF550, ROR2, DGKG, AREL1, DGKI, ZNF302, CCR5, EPAS1, CST7, GHR, HLA-DRB4, DCBLD1, HOXA9, CYP19A1, PSPH, GLRA2, APOOL, GUCY2C, CHST13, PALMD, PITPNC1, P2RY2, TACC2, OR3A2, HS6ST2, SLIT2, IL1R1, KLC1, DNAJC4, BAIAP2L1, ZNF331, CHST15, ASTN1, PCSK1N, CAMSAP3, RPA4, DTNA, TMPRSS15, HLA-DQA1, ERBB4, ENG, ATF5, DNAI1, FBXL7, ZNF471, EPYC, DRAP1, DHX35, ADAM12, AGT, RTKN, PAK5, SLC5A1, SAMD3, TRIM3, MYOM3, CEP15, KCNJ1, VHL, MIPOL1, ACVR1B, AKAP12, GAB1, HLA-DQB1, MFAP3L, SOCS2, ZNF81, NGEF, DPYSL3, PPP3CA, PPP2R2B, ANKS1B, EIF5A, CSMD1, MOB3B, LYN, MYOZ2, AGTR2, TRERF1, CLU, NCAM1, IRAG1, RCAN2, B4GALNT1, HLA-DRB1, HBA2, CCDC88A, ADAM8, HECW1, HLA-DRA, RASAL2, BLVRA, EFHC2, TRA, ITPR1, SLC26A4, RORC, RAPGEF4, MDM2, ACMSD, P2RX4, IL13RA1, HSPA1A, KLF12, PYGL, PBOV1, ETS2, STARD6, SLC23A3, PTHLH, APP, AK9, UNC13C, PAPSS2, ACOX1, NR2F1, GSDME, ITPR3, TREX2, PSPC1, NUDT16, MAP2K6, LAIR1, NKG7, SIX3, TRIM6, SIPA1L2, TENM4, IL12RB2, MMAA, TMEM54, TCF12, ZFHX3, DNAH1, APBB2, CCDC171, PER3, ADK, SORL1, TMPRSS3, EFNA5, TNFRSF21, SLC13A5, MALRD1, APBA1, SRPX2, ARAP2, COL25A1, MFNG, NR1H4, CAV1, RNF17, CYP7A1, SNN, SIX1, SACK1A, GPRASP2, LRP12, RIMS2, MYO7B, SLC25A27, DICER1, THBS1, GNA14, SETBP1, LUC7L, PITPNM2, TUBB6, GRM7, NECTIN3, SBF1, EPHA5, PHGDH, DNER, CYFIP1, EHHADH, CYB561, ATP9A, ZFP1, PCDH8, OGN

Column: pone.0053767.s006.xlsx-Sheet2-Gene_Symbol
Genes (238): CPM, BID, GFI1, CA10, CSGALNACT1, CXCL8, TIE1, ASAP1, SOX9, ITK, FREM2, NIBAN1, SIT1, RAB34, AIRE, ASCL1, SMARCA2, LBH, CYP1A1, SLC43A3, ABLIM1, WNT3, CPE, CCL5, ACSL5, SUCNR1, GNG12, EVC, PADI4, EVC2, CD3D, USP18, DIP2C, GATA6, DOCK8, S100A4, DDR2, NR4A3, KYNU, PARD3B, SAMD9, FASLG, TBC1D16, MAP3K5, CSTA, TFPI, SYTL2, NAALAD2, WNT5A, CXCL5, ZNF197, SH3D19, PYHIN1, PRDM13, SKAP1, TMX4, DUSP4, TSC22D1, COL1A1, PLAGL1, CXCL3, DMBX1, ZNF93, ROBO1, PPBP, TET1, AMIGO2, SLC4A5, ANXA9, OLAH, LRFN5, FGFR3, SLC25A27, ALPK3, LHFPL2, ATXN7L1, HS3ST1, GATB, TNS1, CORO2A, P2RY8, RXFP1, ALPK2, PIGK, MARK1, LEF1, GATA3, MBD5, SYCP2, PCDH15, RUNDC3B, SMARCA4, SPECC1, MAOA, TC2N, CDKN1C, SNX9, LILRB1, SLC16A10, ARAP3, MX1, LIFR, COLEC10, CCDC50, PTGS2, CD84, PAK3, CERS6, MYF5, STAG3, NYAP2, BTG4, POPDC3, RASSF2, SLCO4A1, TENT5A, CD69, PDLIM1, IFITM3, GATA4, LYL1, SLITRK6, NR2F2, CD33, AK1, CLEC2D, CSN2, PTPRR, TBC1D19, KCNJ16, SRGAP3, EBF1, ITGA4, ACOT4, VSIG1, CD3G, FRMD4B, CEACAM1, DPYD, CYBRD1, PPFIBP2, RDM1, ST8SIA1, TEX11, RIPOR2, AASS, TNIK, DHRS2, SLC35D3, CLIP4, TRIM58, PLPP2, OXR1, ALB, ENPEP, RAI14, SLC14A2, INHBA, IFITM1, CYP4X1, FBLN5, IFI44L, PPP1R9A, DDX4, KCNK1, MYO1D, CDC42BPA, ARHGDIB, MED12L, TMEM245, L3MBTL1, ALDH3A2, TMC8, PLAU, GPR137B, GEM, UPB1, NCF2, TNFSF4, NLGN1, FHL1, OTOA, ABCA1, NPRL2, ZNF506, ADA2, MICU3, XK, PRIM2, PTK2, TLR5, ELOVL4, HTR2B, GNAQ, TXNIP, DUSP2, TBC1D10A, PROX1, SESN3, CD9, NAV2, TCEAL8, GABRA6, TLR7, RGPD8, PBX1, NRCAM, YAP1, TDO2, AFP, IL5, BMP7, PAH, MX2, PTPRB, GPI, ZNF558, PYCARD, ZNF573, TRAF3IP3, LHX2, FCRL3, EPB41L3, CDK14, CLIC5, CSAG2, STAT4, SAMD9L, SCEL, HEY1, COL3A1, RUNX1, CD44, EYA3, CRACD, CRIP1, CRTAM, TRIB1

Column: pone.0053767.s005.xlsx-Sheet1-Overlap_Results
Caption: **Table S2A**  Ontology profiling of genes downregulated in MAC-1/2A/2B versus control T-ALL (A) or CTCL (B) cell lines listed in the Materials and Methods. Shows ontology profiling using the Gene Set Enrichment (GSEA) engine hosted by the Broad Institute (http://www.broadinstitute.org/gsea/index.jsp).(XLSX)  Click here for additional data file
Genes (248): ROR2, BHLHE40, RALB, PDLIM4, PHLDA2, IRF5, BMAL2, SOCS2, SP140, SOWAHC, ARHGEF12, CCL17, NAPSA, SERPINB6, TNFRSF9, P4HA2, SQOR, TSHZ2, CLU, PLAAT3, ELL2, IL4I1, KCNMA1, ADD2, RORC, HLA-DQB1, CSF2RB, CYTIP, RUNX2, FMNL2, SLC26A4, NFE2L3, CD80, RBPMS, ANXA2, KLHL4, CD86, STX11, CYB561, FBN1, TWIST1, RNF157, PPP2R2B, LY75, ELAVL2, TNFRSF10B, AHR, NTRK2, PIK3AP1, MYO3B, PTHLH, FHOD3, DPP4, CA2, DRAP1, DNER, ADGRE1, PLAT, CXCL10, AFDN, GZMB, IL1R2, MARVELD2, IL17A, CFI, TGFBR3, CYP19A1, STOM, NLRP2, CDC42EP3, NMU, BASP1, GNAI1, OSBPL10, STC1, NCF4, TPRG1, SLC27A2, HLA-DRB4, GOLIM4, CBR1, HLA-DQA1, HBE1, TIMP1, IL22, MAML2, CYP1B1, GADD45G, DUSP5, EHHADH, MBP, SERPINE1, ZBTB38, RIPK2, ABCA13, CIITA, COL4A2, HLA-DPB1, PPP4R4, CNR1, IL21R, LGALS1, IL6, DNAJA4, IL9, SLAMF1, SFN, HLA-DMA, BAIAP2L1, LIF, CCND2, CDC14B, PROK2, PSD3, SYNGR3, VCAM1, ZC3H12C, GPR183, HS6ST2, CAV1, CDKN1A, PTPRN2, IL7, HSPA1A, THEM4, RASSF4, ENPP2, CPNE8, IL13RA1, IL2RB, PRDM1, SHOX2, GPR132, RRAD, TUBB6, HHLA2, PDGFRA, TMPRSS15, DRC9, ZEB2, CSF2, CAPN2, OR51B4, LITAF, GALM, ACSL1, HLA-DRA, EBI3, MAP3K13, ADCY9, PPARG, PYGL, SOCS3, MYO6, CCDC50, MMP20, LYN, TMPRSS3, MTUS1, PARVB, HLA-DOA, APOBEC3B, FAM50B, IL2RA, GAD1, MYBPC2, NCALD, WWTR1, HTATIP2, GAS2L3, SERPINA1, NFIB, PDE4DIP, SYT11, IL6R, SKAP2, IL1A, TJP2, VDR, CCR7, CD226, HOXA10, LTA, FSCN1, TNFRSF8, ADAM8, FAS, IL1R1, GJB2, SEMA6A, DAPP1, RCAN2, MAN1A1, KLF11, BNIP3, IFNG, S100A6, CD70, EPHB1, IRF4, BATF3, RHOB, PTGFRN, IL1RAP, HLA-DPA1, PRF1, KIF21A, TES, PON2, MCOLN2, ZC3H12D, PERP, REPS2, PDE4B, HSD3B7, ZBTB32, SULF1, GSDME, SIX1, HLA-DRB1, ILDR1, AIM2, JUNB, ADPRH, APBB2, MYOF, HOXA9, ATP8B4, TNFRSF11A, SERPINB1, ZBED2, AKAP12, SLC35D2, CD74, IL26, NR2F1, FUCA2, CDS1, TMOD1, FBXO32, LSR, BIRC3, IL12RB2, CAVIN3, TRPA1, SAMD4A, IL10RA, MSC

Column: pone.0053767.s005.xlsx-Sheet2-Overlap_Results
Genes (933): PBRM1, ATR, HIC2, TESPA1, TCF7, MYO18B, PAX6, BUB1, WDFY2, APPL2, EHMT2, HES4, BEX1, MAGED1, SIGIRR, ZNF586, BID, CD28, ITM2A, DNM1, KHDRBS1, NUCB2, TSC22D1, RORB, AKR1C2, PSTPIP2, TPH1, CD1A, KCNH2, JAM3, SNRPN, MYH10, ZNF91, DDX17, IGL, DNAJC17, CWF19L2, GFI1, SYNGR1, PLEKHG2, PTK7, POLR3A, SBK1, S1PR3, TRO, RABEPK, PCDHB14, CYBRD1, TCEAL4, PYGB, WASF1, CBFA2T2, ZHX3, RAB11B, CLTRN, THY1, IKBKE, CXXC5, ISYNA1, LAMB1, COMMD4, FOXP1, TAGAP, PPP1R1C, PRR5, ZNF256, WIZ, SLC6A6, COCH, SAMD13, FUBP1, GRK3, UBXN11, CEL, MSI2, ZNF197, PTGS1, ZNF551, UBE2J2, PWWP2B, ARID2, DBN1, GIMAP1, KDM4B, ANTXR1, ZNF711, LRRC34, IL7R, POLR2J2, GSTM3, PLCH1, ZFP82, USP44, ASAP1, USP49, AADAT, LRP5, PARD3, PAWR, CELSR2, PRKCE, ITPKB, ZNF408, P2RY8, ZNF782, ADAMTS6, SLC14A1, RAB32, SLA2, ZNF287, LIME1, ATRNL1, ARHGAP35, RASSF2, ZNF583, NAP1L2, CBX4, ZNF600, KIF21B, BCL7A, LRRC1, ARHGAP9, JPH2, VAV3, KAT2B, CD3G, DBNDD2, ANP32A, LAT, ATP2A3, E2F2, ZNF100, GNG2, AKR1C3, ZFP28, KANSL1, SMAD6, CALML4, ZFP2, KRT2, SLC7A3, MARCKS, LCP2, ARPP21, ZNF93, PYCARD, PPP1R16B, FYB1, SYTL1, AHDC1, SNX19, LMO2, FBLN5, ZNF599, EIF4G3, CNIH3, AMOTL1, LRRC37A, MBNL3, AUTS2, ABLIM1, NSG1, SHMT1, CRLF3, SMN1, CD7, FASLG, TLK2, ZNF71, NSUN6, ZBTB20, NETO2, UBE2W, ZNF160, PAX4, ARL10, TCEAL9, TIAM1, TASP1, TEX9, MAGEE1, PTPRF, JUP, PLEKHO1, SBF2, DPY19L2, RPS14, MMAB, ERICH1, IL16, SYNE1, TENT5A, ZNF254, OGDHL, REXO2, CERS6, CD84, TYMS, SIRT5, RASA3, CRYGS, CDCA7L, TBC1D16, RANBP10, ARHGAP32, FCRL4, TCEAL8, ZC4H2, EXPH5, LY6E, DTX1, GAL3ST4, MORF4L2, YPEL1, CLEC2B, ZNF562, CD3D, BSPRY, ZHX2, IQGAP3, SUSD4, COBLL1, FAM110C, PRDM10, SPTBN1, NF1, ZNF69, CHST11, MUC8, JDP2, KRTAP4-2, ZBED3, FAF1, SLC44A2, PYHIN1, ZNF235, FNBP4, PHKB, SIPA1L1, SLFN5, HACD1, RSAD2, TBC1D1, FGFR3, RECQL4, RHOH, DDAH2, NRIP1, PIK3CG, THRA, STOX1, ZNF10, GIMAP7, OR2B3, TOM1, GSTA4, HIVEP3, POLE, AKAP8L, TSHR, TRAP1, ZNF506, ZNF785, ZNF568, CHRNA3, C1QTNF3, OXR1, RASGRP2, IKZF2, ZNF277, TNRC6B, GATA3, CASP2, ARHGAP23, ZNF700, EPHB6, EML4, CDH2, ARL11, PLCXD1, SMARCA2, CDK6, ZCWPW1, FNTA, SGF29, FHL1, ZFP36L2, ZNF224, SLCO4C1, MME, STK35, ENPP3, USP18, USP22, TSNARE1, TLE1, CD38, ACSL3, TXNRD3, DLG3, NUDT11, C5, ZNF428, GEMIN8, TMEM160, KCNIP3, ZNF823, RUNX1, CBX2, CLIP3, RHOBTB1, RNF166, BMPR1A, LAPTM4B, AP4M1, IDH2, CBFA2T3, CHD3, ADGRL1, PCDHB10, ATG16L2, DPP10, CDKL3, DYNC2I1, PIDD1, SAE1, CTTNBP2, TAF15, CKAP4, ABCC2, NDN, CLDN19, GNB5, ZNF284, ITGA4, EVL, ACKR3, ZNF280B, ZNF3, FOXF2, BAHCC1, TBC1D10C, SRCAP, LETM1, EPG5, SVIL, DCAKD, SYNE2, RAB9B, TMED10, GPATCH3, ZNF347, OSBPL5, CDC42BPA, TTN, GINS4, VPS37B, ARHGEF7, SEC31B, BACH2, BBX, RPL23, LAIR1, FMC1, SLC25A29, NKTR, FXYD2, ZNF140, SPPL2B, TMC8, ZNF576, ARID5B, ALDH5A1, TSLP, ZNF596, TBCEL, IMMP2L, DIPK1B, ZNF606, ZNF20, TMX4, SLC7A1, BCL2L11, CADM4, CERKL, SMAD1, CCND3, MYBBP1A, MTA2, TMEM9, XAF1, ZC3HC1, MBD5, BTBD3, ZSCAN16, IGFBP2, PROX1, LYL1, TNFAIP8, ACAP2, ZNF557, ACAP3, TIMP2, ZNF324, FAM117B, TMC6, TTC21B, CLIP4, ZNF564, PRKDC, SOX11, ITFG2, IL37, TCF12, CNOT1, ELF1, ITGB2, RTN4, MX1, DEPDC1B, FZD6, DOCK8, CA11, ZNF43, ST3GAL6, TBC1D9, RAF1, ZNF84, ARHGAP33, SLC16A14, ZNF83, RRAGD, PCNX3, ARID1B, RHOBTB3, MLC1, GPX7, SSBP2, TCEAL1, ZNF592, CASKIN2, CLGN, RPS2, ADM, GSTM1, TBC1D10A, MX2, GNAQ, TMEM100, PGM2L1, TMED4, CIAO3, NUP153, CD1D, QPRT, CD52, TDRD9, MAP9, ZNF558, ARRDC4, PRRX1, SATB1, MLLT11, DNMT3A, ATG7, MARCKSL1, PDGFC, ZNF26, KCNG3, DAB2, PEX6, SNX1, ZNF441, GPM6B, MSH3, MFGE8, ZNF444, CCR8, ZNF443, ANKRD50, KCTD19, CD19, PTEN, ELOVL4, MRPL2, CDR2, BIN2, NCOR1, HNRNPH1, TRIM2, DBF4B, POU2F2, STMN1, ARHGAP15, SLC16A10, TRAF3IP3, SERINC5, HBS1L, GPR174, ALS2, ARHGEF26, XPO1, CLIC4, JPH3, IDI1, CTSW, ZNF605, CORO1B, ARID1A, SZT2, NLGN3, RAVER2, PGGHG, NSD2, ARRB1, STK11IP, EPC1, PTPN7, CIBAR1, LAMA5, RRBP1, HNRNPUL1, TRIM58, TOP3B, L3MBTL1, PRKCB, ZNF714, PCDH9, CIZ1, TFPI, BET1, MICU3, DPYSL2, ZNF678, ATM, CDKAL1, EPB41L5, LEF1, SLC25A53, MAP3K15, IFNLR1, ZNF682, DCBLD2, GAS7, TBC1D5, SIK2, RELN, SCD5, SPATA17, ALDH1A2, SPINK2, CD3E, AIF1, KCNMB4, LRRIQ1, DUSP2, ALKBH3, RERE, CTHRC1, ADAMTS17, P2RY1, PLPP1, ZNF521, SV2C, FGFR1, DDAH1, CCR9, FCMR, RPUSD3, SIVA1, TAF1C, RNASET2, BACE2, NLGN4X, SELL, GPA33, KCTD1, GPI, ATP13A2, RAD9A, CSNK2A1, MPPED2, CUL3, LRRC20, SOX4, LPAR5, ABTB3, SCML1, NDST3, INPP4B, SLCO4A1, ZNF28, CD69, DSG2, LGALS3BP, PRMT7, BCL2L1, ZSCAN18, BIN1, FZD2, DCUN1D4, PILRB, TMEM131L, ARHGEF19, ADGRG1, HHEX, CHKA, ATRX, HEMGN, RNF24, CRTAM, DNTT, ZNF519, CARHSP1, EYA3, PNMA2, FLT1, DCAF10, ERGIC1, SLC39A3, ZNF331, PRKCQ, TUSC3, ZNF610, NOC2L, CHI3L2, RAG1, DCHS1, PRAF2, GPR137C, SLC40A1, TAL1, ITGAL, IGLL1, ID3, TTC9, MGAT4A, TTLL3, CNN3, MSTO1, WT1, GJC1, PITX1, FCGRT, ADAMTS3, ABCA1, ADA2, ZNF442, GLI1, DNAH11, POLR1H, NDUFB7, ZNF175, DNMT3B, PLXND1, PARVG, CD1E, SIX6, PISD, NBPF1, FAR2, KLHL22, ATP6V0A4, ING1, HNRNPD, ODF2L, BCL11B, PRSS1, RIMKLB, CLINT1, LIPC, ZNF320, ZNF85, SBNO1, SPATA6, CPXM1, COPE, TRANK1, PSMA3, AEBP1, AFF3, CELF2, DNMBP, ZNF680, USP6NL, ARHGDIB, FSTL1, ABCB6, GPR137B, TET1, ZNF414, AXIN2, EXOC4, ZNF439, ATP9A, SEC31A, CLN8, FYN, CUX1, AK1, INTS7, BEX4, VAC14, TBC1D19, MALT1, ORAI2, NELL2, APBA2, DET1, ZNF440, CYP4V2, ANKFN1, MAD1L1, ZNF44, ZNF618, BCORL1, SLIT1, ZNF329, LCK, ZNF550, GPRASP1, MAPK1, KLF12, RAB15, QDPR, OGN, BICDL1, AIG1, CR2, UBA6, ADGRA3, CD1B, TNPO1, ZBTB48, BEX3, CDKN1C, CCDC28B, PLEKHA7, PVRIG, SMARCA4, ZBTB45, NKD2, ZNF470, CSNK1G2, WRAP53, MLYCD, PLAGL1, PLCL1, EVI2B, ZNF529, SLC23A1, GRAP, GRAP2, BEND4, ZNF710, ATP1A3, WAPL, VAMP1, SPINT2, SLC44A5, GLRX, LRIG2, EVI5, PTPN6, KIF7, DEF6, IFITM1, EPHX1, RLIM, E2F4, MSH6, NRXN2, SMURF2, ETV5, CHRNA9, PPP2R3B, LRRN1, GOLM2, PCOLCE2, PLCG1, AS3MT, ITPR3, SSH2, IFT88, ZNF141, ST3GAL2, KMT5B, CHAF1A, ZNF577, ACACB, PIP4K2A, UBASH3B, SPRY2, TNFRSF1A, PLCB1, SH2B1, SIRT2, SORT1, ZNF875, CD6, IFITM3, ANGPTL6, TRMT10B, ZNF253, TONSL, DAAM2, SRGAP3, SLC2A13, SLC43A3, AMIGO2, KLHL20, KLHL18, ERG, PIK3R3, TJAP1, POU2F1, AHI1, NR6A1, SLC25A27, HSPB6, SMARCA1, IKZF1, WDR5, SYNJ2, JRK, TMOD2, ZNF177, NOG, CALHM2, PXDN, PLEKHA2, ZNF415, STAP1, ATP6V1H, BMP2K, TRIB2, TMT1A, TRA2A, SIT1, KDM6B, CD79A, POLA1, ZFP30, RAD54L2, HHIP, LZTFL1, APBB1IP, ZNF763, PTK2, ZNF540, DPYD, CYTH3, CERS3, KRT1, PALD1, BEX2, CSNK2B, TSPAN7, BCL11A, RNASEH2C, AGAP1, SLC16A7, ZNF629, GABRB3, MARK2, REPS1, CD9, CST5, ZNF493, STMN3, RTN4R, GUCY1A1, CNTN4, HDAC4, ZNF530, ELP6, CFHR4, UBTF, MCTP1, ZNF571, CEP63, ESYT2, RALGPS2, SALL2, SHISA2, JARID2, TFDP2, CTPS2, SUB1, CENPP, RSU1, CD300A, NOVA1, TYRO3, KCNJ4, ZNF587, MED12L, OR5J2, TSSK3, NSF, ITK, TUT1, PPP4R2, ZNF117, MAPK14, ITGA6, CHFR, LRATD2, CLEC11A, PITPNM2, ATP9B, ABI2, HMX2, HS6ST1, NOTCH3, PRDM13, CD5, TNRC6C, ZSCAN31, RNF130, TRIM11, FAM171B, ZNF468, WNT3, SKP2, ZNF573, EEIG1, ARHGAP12, EVI2A, PLAC8, CDKN2C, GTF2IRD1, DRC3
